Paper: PMC8739078
Gene lists read by software from the paper's tables and supplementary files (Rummagene). Names were converted to human gene symbols, whatever the organism studied; row order is not kept.

Column: mco-16-02-02475.nxml--Abbreviation
Caption: addition, the patient samples were divided into two groups, with or without applied therapy. **Table IV**  Comparison of fold regulation of gene expression changes in different rectal tissuesGene symbolMMP1MMP2MMP3MMP8MMP9MMP10MMP13TIMP1TIMP2TIMP4COL1A1COL3A1
Genes (15): ACTB, B2M, COL1A1, COL3A1, GAPDH, MMP1, MMP10, MMP13, MMP2, MMP3, MMP8, MMP9, TIMP1, TIMP2, TIMP4

Column: mco-16-02-02475.nxml--Unnamed_0
Genes (12): COL1A1, COL3A1, MMP1, MMP10, MMP13, MMP2, MMP3, MMP8, MMP9, TIMP1, TIMP2, TIMP4
